Paper: PMC4055112
Source: Rummagene, which extracts columns of genes from supplementary tables. Genes are given as human symbols even where the study used another organism, and not in the table's order.

Column: scrt452.nxml--Unnamed_0
Caption: markers involved in cell homing and stemness. For this reason, the expression of CD90, CD7**3**  Relative expression percentages of surface markers analyzed by flow cytometryCD90CD73CD105CD34CD45HLA-IHLA-IICD44CD106CD146SSEA-4
Genes (7): PTPRC MCAM CD44 CD34 VCAM1 NT5E THY1
